Gene lists read by software from the paper's tables and supplementary files (Rummagene). Names were converted to human gene symbols, whatever the organism studied; row order is not kept.

Genes (41): PRKAB1, GANC, GANAB, ABCB11, KCNJ8, PPARG, CPE, VEGFA, SLC29A1, KCNJ1, KCNJ11, CFTR, SERPINE1, AMY2A, GPD1, RXRA, INS, PPARA, SLC5A1, MGAM, INSR, ESRRA, IGFBP7, IGF1R, ABCC8, ABCA1, RXRG, ESRRG, RXRB, SI, LRP2, DPP4, ETFDH, CPT1A, TRPM4, GAA, PPARD, GLP1R, GSTP1, SLC5A2, ABCC9
Column: 213_2025_6951_MOESM8_ESM.xlsx-Table_S2-Unnamed_1

Genes (11): SLC5A1, GLP1R, GANC, RXRB, SLC5A2, ABCB11, GPD1, KCNJ1, CPT1A, PPARG, INS
Column: 213_2025_6951_MOESM8_ESM.xlsx-Table_S5-Unnamed_1

Genes (26): DPP4, VEGFA, GSTP1, PPARA, ESRRA, IGFBP7, ABCA1, GANAB, CPT1A, PRKAB1, GLP1R, PPARD, TRPM4, IGF1R, INSR, GANC, RXRB, MGAM, ETFDH, SLC29A1, PPARG, RXRA, SLC5A2, GAA, SERPINE1, KCNJ11
Column: 213_2025_6951_MOESM8_ESM.xlsx-Table_S9-Table_9_Colocalization_results_of_drug_targets_on_schizophrenia_outcome

Genes (19): SLC29A1, ABCC8, KCNJ1, TESMIN, FLI1, SPC25, GLP1R, ABCC9, CPT1A, KCNJ11, PPARG, VEGFA, COL11A2, INS, KCNJ8, LRP2, MYMX, DNAH8, ABCB11
Column: 213_2025_6951_MOESM8_ESM.xlsx-Table_S15-Unnamed_31

Genes (18): ABCC8, USH1C, ABCC9, BBS5, DHRS9, GLP1R, CMAS, KCNJ1, ABCB11, RXRB, CPT1A, SAYSD1, HSP90AB1, PPARG, VEGFA, TH, SLC29A1, TSEN2
Column: 213_2025_6951_MOESM8_ESM.xlsx-Table_S15-Unnamed_32

Genes (15): KCNJ11, VEGFA, GANC, GPD1, ABCC9, ABCB11, PPARG, GLP1R, CPT1A, SLC29A1, KCNJ1, LRP2, RXRB, ABCC8, INS-IGF2
Column: 213_2025_6951_MOESM8_ESM.xlsx-Table_S15-Unnamed_33

Paper: PMC13601183
